Gene lists read by software from the paper's tables and supplementary files (Rummagene). Names were converted to human gene symbols, whatever the organism studied; row order is not kept.

Genes (12): CD19 CD24 CD27 CD28 CD38 CD4 CD40 CD80 CD86 CD8A CXCR5 IL10
Column: table_1.docx-1-Markers
Caption: Click here for additional data file

Paper: PMC5450507
